Paper: PMC7837046 (part 6 of 6)
Source: Rummagene, which extracts columns of genes from supplementary tables. Genes are given as human symbols even where the study used another organism, and not in the table's order.

Column: mmc4.xlsx-xCell_signatures_txt-Unnamed_122
Caption: Multimedia component 4
Genes (47): ATP6V0A4, B3GALT5, C6orf62, CCDC121, CIZ1, COL5A3, CXCR6, CYSLTR2, DEF8, ELAC2, ERGIC3, FNDC3A, GMIP, GPR171, HDHD5, HTR3B, IMP3, IMPACT, KLK14, LRRN3, LRTM1, LYPD1, MAGT1, MAP7D1, MRPS16, NAMPT, NR1H4, NRXN1, POLA2, QRSL1, RAB21, RIPOR1, SERPINA7, SIGLEC9, SLC10A1, SLC38A3, SMPX, SND1, SPON2, TBC1D16, TBL3, TCEAL4, TOR1AIP1, TSSK2, TTR, UGT2B15, WASHC4

Column: mmc4.xlsx-xCell_signatures_txt-Unnamed_123
Caption: Multimedia component 4
Genes (45): AKAP7, CDON, CDV3, CLEC1A, COQ2, DENND1A, DERA, DIPK2B, DLC1, EXOC2, FHL5, FNBP1L, GMEB1, GPRC5D, HSPB7, IRF2BP1, KDM6B, LMOD1, MRPS28, MRPS33, NEUROD4, PLXNC1, POSTN, PPIL2, RASIP1, RIC8A, RIOK2, SLC17A4, SLC22A1, SLC24A2, SLC27A5, SUN1, SVEP1, TBC1D9B, TBX21, TFR2, TNFRSF12A, UBA5, UGT2B4, USP39, USP48, VIL1, WDR73, ZBTB32, ZNF639

Column: mmc4.xlsx-xCell_signatures_txt-Unnamed_124
Caption: Multimedia component 4
Genes (47): ABRAXAS2, ADM2, BFAR, CDKN2AIP, DAZAP1, ENOX1, ERC1, GABBR2, GEMIN7, GIT1, GLT8D1, GORASP2, GPKOW, HMG20B, IFT56, KLHDC4, LIPT1, MYL9, NES, NR1I3, NUSAP1, OSBPL9, PCTP, PI15, PLK4, PTGES3, RDH11, RIN2, SAMSN1, SIK3, SLC17A2, SLC27A2, SLC30A10, SLC61A1, SMAP1, SOSTDC1, SPINK1, SPTBN5, THPO, TMEM184B, TMEM39B, TUBG2, UGT2B15, VENTX, VTN, WSB2, ZDHHC24

Column: mmc4.xlsx-xCell_signatures_txt-Unnamed_125
Caption: Multimedia component 4
Genes (46): ACOX2, AGPAT5, AMBRA1, ANAPC13, BIN3, CCNP, CHST8, CLPX, DNAI1, DNM3, GLIPR1, GMPR2, GP6, GPRASP1, GPSM3, HAAO, HDHD5, HEYL, IFITM2, IFT46, LAP3, LRRC59, MAST2, MED13L, MGRN1, MMRN2, MRPL15, MS4A6A, NR2E3, POP4, PRMT7, SLC17A7, SLC25A32, SLCO1B1, SPP1, TESK2, TMED9, TMPRSS2, TTC22, UCHL5, VIL1, VPS4A, ZCCHC4, ZMYND10, ZNF358, ZNF549

Column: mmc4.xlsx-xCell_signatures_txt-Unnamed_126
Caption: Multimedia component 4
Genes (46): ADAMTS12, AKR1D1, AP1AR, ARMC7, ARPP19, CCDC33, CHMP4A, CIAO2B, CLEC1B, CNIH4, CRTAM, EML3, EXOC2, FAM124B, FAM174C, FOXB1, GPNMB, JAKMIP2, KLHDC4, KLHL11, KMO, LARP7, MTMR14, NFU1, NKIRAS2, NPLOC4, PADI2, PAPOLA, PCDH12, PCDH17, PGLYRP4, POSTN, SAMSN1, SEC11A, SHC2, SLC22A7, SLC45A2, SNX13, SRPRB, SSX3, TBL2, TDRD7, TIPRL, TSLIG3A, TTPA, VTN

Column: mmc4.xlsx-xCell_signatures_txt-Unnamed_127
Caption: Multimedia component 4
Genes (45): ABCA6, ACAP2, ACOX2, ALKBH4, CACNG3, CCDC69, CEND1, CISD1, COMMD9, COQ3, DBF4, DPY19L4, EDA2R, EDC3, ELMO1, FILIP1L, GADD45G, GORASP2, GPR171, IFI44, IFT25, LEF1, MRPS22, NDOR1, NDUFAF4, NOP10, NSD1, PANK4, PCID2, PHLDB1, PIAS4, PLA2G4C, SIX2, SNX5, SUB1, SULT2A1, SYNPO2L, TM2D1, TRABD, UBIAD1, UGT2B4, UTP20, VN1R1, ZNF668, ZNF821

Column: mmc4.xlsx-xCell_signatures_txt-Unnamed_128
Caption: Multimedia component 4
Genes (44): ANGPTL3, ANKRD10, ANKRD40, CCDC90B, CIAO2B, CISD1, CNGB3, CNNM2, DBF4, DDO, DNPEP, F11R, GANAB, GIMAP4, GRPEL1, HERC5, HRH4, HSD17B6, IQGAP2, KLHL9, MCTS1, MYCT1, MYOF, NDOR1, NOL6, PADI4, PANK2, PLA2G4C, PLK2, RIC8A, SCG3, SERP1, SLC38A3, SNAP91, STIP1, STRN4, SYNPO, TACC3, TAOK3, TAT, TBX21, UNC45A, WBP11, ZBP1

Column: mmc4.xlsx-xCell_signatures_txt-Unnamed_129
Caption: Multimedia component 4
Genes (44): ACOT9, ANO2, APOL1, ARHGEF16, ASCC1, BIN2, C11orf58, CD244, CDKN2AIP, DDX25, DPP8, GFOD2, GNMT, HSD17B6, IFI44L, IFT25, KIF2C, MMP24, MRPS16, MYL11, MYL12B, NID2, NKRF, NOL6, PCDHGB5, PILRA, PLA1A, PVRIG, REEP4, RIC8A, RPP38, RUFY1, SAP18, SCFD1, SDS, SERPINA7, SKAP1, SLC5A7, SLCO1B3, STMN4, STX12, TBL2, ZNF407, ZNF415

Column: mmc4.xlsx-xCell_signatures_txt-Unnamed_130
Caption: Multimedia component 4
Genes (44): AHNAK, ARMC1, BEX1, C2orf42, CHP2, CLEC4A, CNTN6, CORO2B, DBR1, EMCN, EPN1, FCN3, GLMN, HNRNPA0, IL17RA, IQCC, LRRC42, MLH3, MRPL17, NCKIPSD, NFASC, NPC1L1, NUP62, PCNP, POFUT2, RBPMS, RNF126, RNF25, SKAP1, SLC27A3, SLC27A5, SLCO5A1, SNX10, SPCS1, SRPRB, TDO2, TNIP2, TRPV2, TSBP1, UBXN1, ULBP1, URM1, VNN1, ZNF787

Column: mmc4.xlsx-xCell_signatures_txt-Unnamed_131
Caption: Multimedia component 4
Genes (43): BCL2L13, BTBD7, C21orf91, CD300A, CEP55, CIT, COPS5, DKKL1, EBF2, ECPAS, FRMD8, FRS3, GMIP, GRWD1, HAUS3, HPGDS, HSD17B6, HSPB6, METTL9, MS4A5, MYG1, NAT8, NME7, OSGIN1, PCDHB11, PGLS, PLAAT3, PVRIG, SAP30BP, SEC61A1, SLC27A2, SOX18, SPATS2, SULF1, TFPI, THAP11, THAP4, TRMU, TUBB1, UIMC1, USP47, VNN1, ZFC3H1

Column: mmc4.xlsx-xCell_signatures_txt-Unnamed_132
Caption: Multimedia component 4
Genes (43): A1CF, ACBD3, ASB8, ASXL2, ATP5MG, CMPK1, CPSF6, DIPK2B, EDA2R, ELP3, EXOC2, FAM32A, FBXL4, FYCO1, HSPB7, KCNK5, LZTS1, MKRN2, MRPS16, MTG1, MXRA5, MYL11, NAT8, NID2, PAPSS2, PLEKHA5, QPRT, ROBO4, SMR3B, SPATA7, SPOCK3, TACO1, TFR2, TLR7, TNIP2, TPX2, UCHL5, USP48, VPREB3, YTHDF3, ZDHHC6, ZNF253, ZNF747

Column: mmc4.xlsx-xCell_signatures_txt-Unnamed_133
Caption: Multimedia component 4
Genes (44): ABCB11, ALG5, C7orf25, CDC73, CLEC1A, DENND3, EID1, EPCIP, FBXL5, FCRL2, FHIP2B, FTSJ3, HAAO, HAUS3, IFT52, INVS, IRAK3, KLHL11, LILRA5, LTB4R2, MLXIPL, MMRN2, MOXD1, MRPL11, MTDH, NDUFB11, NR1I3, NUP42, NXF3, PAPSS2, PIAS4, PTCRA, SIGLEC7, SMARCAL1, ST8SIA3, STMN2, TAB2, TLR8, TM4SF4, TOR1AIP2, TUBA8, UEVLD, XAF1, ZPBP

Column: mmc4.xlsx-xCell_signatures_txt-Unnamed_134
Caption: Multimedia component 4
Genes (43): BCL2L13, BFAR, BNC2, CIAO2B, CLEC4E, CREG1, CYTH4, DEF8, FAM124B, FBXO31, FYCO1, GMPPA, HJURP, IMP3, IMP4, INTS15, KCNK12, KERA, KIF3A, METTL9, MRPS11, MRPS34, NCDN, NLGN1, NR1H4, NR1I3, OTUD7B, P2RY13, PAPOLB, PCOLCE2, PDCD10, PIGP, PLXND1, RIC3, RNF186, SAMD14, SERPINA10, SHC2, TTR, TUBG2, TXLNA, UBQLN3, ZNF710

Column: mmc4.xlsx-xCell_signatures_txt-Unnamed_135
Caption: Multimedia component 4
Genes (42): ABCA8, ALG8, CBX3, CCDC69, CHST12, DDX50, EDC3, FAM120A, GIMAP4, GMPR2, GPRC5B, GREM1, IFT25, INSL6, INTS11, KANK3, L1TD1, MBTPS2, METTL5, MUS81, NR1H4, PDZRN3, PRDM8, PROZ, PTPN18, RASL12, RIOX1, RNASEH1, RPGRIP1, SAMD9, SEC61A1, SIGLEC9, SIX5, SPATS2, STIMATE, SULF1, TCTN2, TMEM59L, TREM1, UGT2B4, UPB1, ZNF529

Column: mmc4.xlsx-xCell_signatures_txt-Unnamed_136
Caption: Multimedia component 4
Genes (40): ABCA8, ANGPTL3, ANKRD1, ATP10B, BEST2, CBLL1, CDKN2AIP, CUEDC2, CYP4F8, DPY19L4, EXD2, GNG13, HAO1, HERC6, IL26, MGAT4A, MYCT1, NUP210, PCDH12, PTBP2, RAX, RIN2, RNF167, SIGLEC9, SLCO1B1, SLURP1, SNED1, TBC1D17, TM4SF5, TNPO2, TOLLIP, TOR1B, TRPM3, TULP4, U2AF2, UCHL5, UGT2B15, WBP11, ZMYM1, ZNF394

Column: mmc4.xlsx-xCell_signatures_txt-Unnamed_137
Caption: Multimedia component 4
Genes (40): ACSM5, ANKRD28, BCL11A, CHST12, COPS7A, COQ2, CPAP, GABARAPL2, GORASP2, GPR132, LPIN2, MED18, METTL8, MOCOS, MOGAT2, MUS81, NETO2, PIAS4, PLXDC1, QPRT, RBM41, RBPJL, RPF1, RRP1B, RWDD1, SASH3, SLC17A3, SLCO1B3, SNX19, SPC25, SPSB3, SRPX2, TBC1D17, TOR1AIP1, TXNL4B, UBD, URGCP, VIL1, VSX1, ZBED5

Column: mmc4.xlsx-xCell_signatures_txt-Unnamed_138
Caption: Multimedia component 4
Genes (39): ADAMTS12, AMOTL2, CCDC40, CENPN, CIAO2B, CLCA4, CNKSR2, COMMD4, COMMD8, CREBZF, DEFB126, EFEMP2, HAMP, IL19, IQGAP2, LMBR1L, LTB4R2, MCF2L, MRPS27, MYCT1, NEUROG2, NPC1L1, NR1I3, OLFML2B, PLVAP, PODNL1, RHOT1, SLC13A4, SLC35H1, SLC38A10, SLC38A4, SLCO1B1, THOC7, TM6SF1, VENTX, VTN, WASHC3, WIPI1, ZBTB32

Column: mmc4.xlsx-xCell_signatures_txt-Unnamed_139
Caption: Multimedia component 4
Genes (39): ACOX2, ADAMTS12, ADI1, ADM2, ANXA10, ARMC1, ARPC5L, ASB6, CCDC198, CD209, CPA4, CRTAC1, DCTN4, DCTN5, ERGIC3, FSTL4, FXYD7, GPKOW, GREM1, HDHD5, HIVEP3, IFT25, INPP5E, ISCA1, KIFAP3, MYL7, NEDD4L, NEUROD6, NPLOC4, NR1H4, OBSCN, OSGIN1, RNF11, SLC17A3, SMC5, THAP4, TMEM140, UBAP2, ZMAT5

Column: mmc4.xlsx-xCell_signatures_txt-Unnamed_140
Caption: Multimedia component 4
Genes (38): A1CF, AMZ2, ANKFY1, BHMT2, CEP55, CISD1, COPZ2, CPNE7, CRB1, DYNLRB1, EMCN, G6PC3, HSPB7, IFT52, IL20RA, IQGAP2, KLHL11, KLHL12, KLHL7, KMO, MCOLN3, METAP1, MYOZ3, NKIRAS2, PRDM8, REEP1, RLIG1, SLC17A4, SLC25A32, SLC47A1, SV2C, TDRD7, TRAPPC14, UBE2D4, WDR11, ZCCHC4, ZNF335, ZNF394

Column: mmc4.xlsx-xCell_signatures_txt-Unnamed_141
Caption: Multimedia component 4
Genes (37): ADAMTS12, ANXA10, ASXL2, AZIN1, CHMP4A, CMPK1, COMMD9, DAAM2, DDX60, DHX32, ERGIC3, FAIM2, FBRS, HIPK2, INPP5K, KRI1, METTL3, MLXIPL, MYL12B, MYRIP, NGRN, NSFL1C, PGCKA1, PLA2G4C, RASL11B, RETREG1, RHOT2, RPL13A, SLC22A17, SLC25A13, SPC25, SPO11, TM2D1, TUBG2, TULP4, WDR11, ZNF548

Column: mmc4.xlsx-xCell_signatures_txt-Unnamed_142
Caption: Multimedia component 4
Genes (37): ACTR10, AIPL1, CD2AP, DACT1, DOCK10, GDAP1L1, GPR171, HSD17B6, IKZF4, IL17B, INPP5E, KANK3, KHDRBS2, LRRC15, LRRN3, MAGT1, MBTPS2, MYT1L, NUDT9, PCOLCE2, PLXDC1, PVRIG, QPRT, RETN, RIN2, RNF25, SEC23A, SERPINA10, SLC30A10, SOX18, SPATA7, SPSB3, STRN4, TRHDE, UEVLD, YIPF1, ZFYVE26

Column: mmc4.xlsx-xCell_signatures_txt-Unnamed_143
Caption: Multimedia component 4
Genes (36): ADO, ANKFY1, ARHGAP26, BHMT2, BIN3, CAMKV, CENPN, CHD8, CIAPIN1, DENND1A, EFEMP2, EID1, FYCO1, GNMT, HJURP, IL17RB, KLF15, LRRC49, MMP25, NUP54, NXF3, PILRA, PRRC1, PYHIN1, RIGI, ROBO4, SHISA6, SKAP1, SLC24A2, TBC1D13, TBX21, TMED9, TRPV2, TUT1, UBD, UPB1

Column: mmc4.xlsx-xCell_signatures_txt-Unnamed_144
Caption: Multimedia component 4
Genes (35): ACD, AHCTF1, ANGPTL3, ASCC1, ATXN10, CA14, CLEC4A, CNIH4, CREBZF, CYSLTR2, DEF8, ERGIC3, FN3K, FSTL4, GCC1, GPN2, GPR173, HAO1, MRPS15, MYRIP, NCR3, NDUFB11, NKAIN1, OGDHL, PCDHGB5, PCTP, SCARA3, SENP5, SLC38A10, SLCO1B1, SUSD4, TDP1, VNN1, ZMAT5, ZNF580

Column: mmc4.xlsx-xCell_signatures_txt-Unnamed_145
Caption: Multimedia component 4
Genes (36): ACSM5, ANKRD34C, BEX1, BTBD8, CCDC85C, CLEC4E, CORO7, CPA4, CYP4F12, DBR1, DPEP2, EPCIP, GMPPA, GPN2, GTF2H5, IL26, KRI1, LRRC15, METTL9, MMS19, MXRA8, MYOZ2, NAT8, OBI1, ODR4, PCDHGA1, PCOLCE2, PVRIG, RASIP1, RC3H2, RPL36, SEMA6A, SLC26A1, SLC7A11, TMEM176B, ZNF335

Column: mmc4.xlsx-xCell_signatures_txt-Unnamed_146
Caption: Multimedia component 4
Genes (32): A1CF, ACSL6, AGMAT, AHCTF1, ARL8B, AVPI1, CABP5, CENPN, CHCHD3, CYSLTR2, DEF8, DHX29, FBXO22, FBXO31, GMIP, GNMT, MS4A6A, NOL12, PID1, PRKD3, PRMT8, PRRC1, RNF25, SEC61A1, SHC3, SLC22A7, SYTL2, TLR7, TM4SF5, ZDHHC4, ZMAT4, ZNF668

Column: mmc4.xlsx-xCell_signatures_txt-Unnamed_147
Caption: Multimedia component 4
Genes (33): AMZ2, ANGPTL3, ATP8B4, C19orf73, DIPK2B, DNAJC12, FAM120C, FXYD6, GSDMD, IFIT5, INTS11, INVS, KCMF1, KLHL7, MIA2, MTMR14, PAPOLG, PAPSS2, PNMA8A, POMT2, RTP4, SENP5, SERPINA10, SEZ6L, SLC27A5, SLC38A4, TMED9, VASH2, VN1R1, WDR13, ZDHHC3, ZNF654, ZZZ3

Column: mmc4.xlsx-xCell_signatures_txt-Unnamed_148
Caption: Multimedia component 4
Genes (32): ANKS1B, ANO2, ASPN, ATG3, CCDC198, FAM174C, FZR1, HAO2, IFIH1, KRI1, KRTAP1-3, NRBF2, PPA2, QPCT, RBMXL2, RGN, RHOF, SEC14L4, SLC27A2, SLC4A5, SLCO1B3, SMPX, SPC25, TBC1D22B, TIPRL, TLR8, TUT1, UFSP2, VANGL1, ZDHHC4, ZNF669, ZNF696

Column: mmc4.xlsx-xCell_signatures_txt-Unnamed_149
Caption: Multimedia component 4
Genes (31): ADAMDEC1, AHNAK, ARPC5L, CADM3, COL5A3, FBXL12, GPRC5D, GTF2H5, HCFC1R1, IKZF4, LRTM1, MFN1, MRPL9, MUS81, NR1I3, OLFML3, PCDH11Y, PGAP1, PIPOX, PLXDC1, RAB17, SERP1, SHQ1, SLC24A2, SLC39A6, SLC47A1, SLC7A9, TMBIM4, TMEM176B, UCHL5, ZWILCH

Column: mmc4.xlsx-xCell_signatures_txt-Unnamed_150
Caption: Multimedia component 4
Genes (31): BMP10, CCDC198, CIAO2B, DALRD3, GNPTAB, HAO1, IMP4, INTS15, MMADHC, MMP25, MTDH, NGLY1, NR1H4, P2RY13, PGCKA1, PRODH2, PRX, RCN3, SAMHD1, SCYL2, SEPHS2, SLC12A5, SLC38A7, SNX10, SPATS2, SULT4A1, TMED7, TMEM39B, TSEN34, WDR82, ZNF606

Column: mmc4.xlsx-xCell_signatures_txt-Unnamed_151
Caption: Multimedia component 4
Genes (31): A1CF, ACSM5, ACTR8, ADI1, CELA2B, CHFR, DDA1, DNASE2B, DNM3, EXD2, FKBP10, GAPDHS, GLT8D1, HSPB6, IFT25, KLHL1, LRRC20, MBOAT7, MRPS15, PCTP, PNMA3, PRPF19, PVRIG, SLC17A2, SLC30A10, SLC35D1, TMPRSS5, TRAF3IP3, TREM1, UFSP2, ZNF614

Column: mmc4.xlsx-xCell_signatures_txt-Unnamed_152
Caption: Multimedia component 4
Genes (31): ABCA8, ACD, ALX4, ARHGAP24, C1orf35, CARS2, CHST12, CLSTN2, DCTPP1, EXOC1, FOXD3, GALNT8, HAAO, IL17RB, KCNK13, KIRREL1, MRPS18B, NDRG4, NGRN, NPFFR1, PCDHA5, PDZRN4, PIPOX, PPP4R2, QRSL1, RIN2, SFXN1, SLC38A1, SLC38A4, WBP11, ZNF430

Column: mmc4.xlsx-xCell_signatures_txt-Unnamed_153
Caption: Multimedia component 4
Genes (31): BHMT2, BLTP1, C5orf15, CALY, CD244, CDH19, CLUL1, CMPK1, DOK3, FYCO1, GPRC5C, HAO1, IMPACT, IRGC, KCNV2, LMBR1L, METTL5, NCR3, NPVF, OGDHL, PVRIG, RBM41, REEP1, RIPOR1, RSAD2, SPATA7, TMEM176A, UBD, XPNPEP3, XYLT1, ZSCAN16

Column: mmc4.xlsx-xCell_signatures_txt-Unnamed_154
Caption: Multimedia component 4
Genes (31): ACSM5, ADIPOR2, APOM, BBLN, CCR2, CSNK1G1, DIPK2B, DPEP3, GCC1, GLT8D1, GNMT, ICOS, LTB4R2, MIOS, NOP10, OLFML3, PANK2, PCDH17, PSORS1C2, RHOT1, RHOT2, RPGRIP1, SEMA4G, SLCO1B1, TAS2R14, TBC1D16, TRIB2, UBAP2, ZNF34, ZNF385D, ZNF668

Column: mmc4.xlsx-xCell_signatures_txt-Unnamed_155
Caption: Multimedia component 4
Genes (30): ANGEL2, ANGPTL3, ARMC7, ASB9, ATP8B4, CAMK1G, CEP76, CISD1, CORO7, CYP4F12, FBXO11, GBA3, GEMIN7, GLT8D2, GOLIM4, GPR135, HIF1AN, MIER2, NPLOC4, OSTM1, PDE11A, R3HCC1, SASH3, SDR39U1, SLC17A3, SLC38A4, STMN4, TMEM165, TRA2A, UGGT1

Column: mmc4.xlsx-xCell_signatures_txt-Unnamed_156
Caption: Multimedia component 4
Genes (30): ABCG5, AGMAT, ASPM, DENND1A, GPR63, GSDMD, IQGAP2, KCNMB4, KLHL9, METTL3, MMRN2, MRPS7, PDIA2, PRUNE2, RC3H2, RCN3, SLC12A8, SLC25A32, SLC41A3, SLC43A3, SLCO1B3, SPG11, SPSB3, SRPRB, TMEM176A, UBIAD1, WDR11, ZMYM1, ZNF446, ZNF484

Column: mmc4.xlsx-xCell_signatures_txt-Unnamed_157
Caption: Multimedia component 4
Genes (30): ALDH8A1, ALPK3, ATF7IP2, ATP6V0A4, COMMD8, CREB3L1, CYP3A43, FAM124B, FERMT2, GPR107, GPR132, INPP5E, MUS81, MYL7, MYO15A, NACA2, NPC1L1, NSFL1C, PCLO, PEX26, PHACTR1, SLC30A10, STMN4, SYNPO2L, THAP10, USP48, VANGL1, WDR41, YIPF4, ZNF276

Column: mmc4.xlsx-xCell_signatures_txt-Unnamed_158
Caption: Multimedia component 4
Genes (28): A1CF, AGGF1, APOM, ARPC5L, CDON, CHRDL1, CIAPIN1, DHX57, EDC3, HAMP, HOPX, IARS2, IFT46, KLHL26, LRRC19, MAGEF1, MIA2, NDUFAF4, OSBPL7, PANK2, RETN, SLC7A9, SYT13, TFDP3, TRPM8, UBQLN2, WDR82, ZNF749

Column: mmc4.xlsx-xCell_signatures_txt-Unnamed_159
Caption: Multimedia component 4
Genes (27): ACBD3, ANXA10, BMERB1, CEP55, DENND1A, ENOPH1, EXOC1, GALNT14, GLOD4, LYPD1, MIIP, MLXIPL, MRFAP1L1, MTDH, MYCT1, OLAH, PI15, PLSCR4, RUFY1, SCG3, SEC14L4, SLC38A1, SLC38A10, SPTBN5, TRIM9, UGT2A3, ZNF471

Column: mmc4.xlsx-xCell_signatures_txt-Unnamed_160
Caption: Multimedia component 4
Genes (26): ACTR8, AGMAT, ASXL2, ATF5, CCDC90B, DDX25, DNAJC22, DNAJC24, FCF1, GBA3, GFOD2, KLC2, LAP3, LIN28A, MS4A4A, NSUN3, PCTP, PIKFYVE, SERPINA10, SPATA7, SPSB3, SRPRB, TCEAL2, ULBP1, ZCCHC24, ZNF682

Column: mmc4.xlsx-xCell_signatures_txt-Unnamed_161
Caption: Multimedia component 4
Genes (26): ABCG5, ACTR10, AMOTL2, BICC1, C1orf216, COPS4, CUX2, DCXR, DPEP2, EDA2R, FN3K, GLT8D1, HIPK1, INHBE, MMP25, NME7, SFXN1, SHISA6, SLC45A2, SPATS2, TUBB1, UEVLD, URM1, ZBBX, ZNF276, ZNF428

Column: mmc4.xlsx-xCell_signatures_txt-Unnamed_162
Caption: Multimedia component 4
Genes (25): ALDH8A1, CCDC90B, DNAH7, EMID1, FRMD8, HJURP, HKDC1, IRGC, JMJD1C, LEF1, MOSPD3, MS4A6A, NCR3, PWWP2A, PYHIN1, QPRT, RERGL, RSL24D1, RUNDC3B, SLCO1C1, SPOCK3, TRAPPC9, UBE2Z, UPB1, YIPF2

Column: mmc4.xlsx-xCell_signatures_txt-Unnamed_163
Caption: Multimedia component 4
Genes (24): ASB8, BHMT2, CDC40, FCRL2, GPR85, HAO1, HERC5, IFT46, IL26, L2HGDH, LILRA5, MRPL17, MTG1, MTMR14, NCR3, OSBPL7, PAQR3, RAB11FIP1, SPPL2B, ST8SIA3, TIPRL, TNIP2, TRPM8, WDR13

Column: mmc4.xlsx-xCell_signatures_txt-Unnamed_164
Caption: Multimedia component 4
Genes (23): ACSM5, ATG3, CCR2, CENPN, COL18A1, DDX4, EIF3L, ELOVL1, FTSJ3, MRFAP1L1, MYRIP, OGFOD2, OPA3, OTUD7B, PIGP, PKNOX2, PLA1A, PRX, PTCRA, STIMATE, TSGA10, UGT2A3, ZNF675

Column: mmc4.xlsx-xCell_signatures_txt-Unnamed_165
Caption: Multimedia component 4
Genes (22): ACBD3, AGMAT, AHNAK, CCR2, DNAJC24, EDA2R, GPRC5B, LBH, LMAN1L, LRRC3, MAGEL2, PBK, PCOLCE2, PID1, RWDD1, SAMD14, SPATS2, TET3, TMX1, TRPV2, USP12, ZNF471

Column: mmc4.xlsx-xCell_signatures_txt-Unnamed_166
Caption: Multimedia component 4
Genes (20): ALG9, C21orf91, CCDC90B, CRISPLD2, DNAJC28, EFHD1, GNG13, GNMT, KCTD13, KLHL7, MRPL40, NRIP2, RIC8A, RIPOR1, SLC38A4, SLCO5A1, TRMT112, TSEN34, ZDHHC24, ZNF428

Column: mmc4.xlsx-xCell_signatures_txt-Unnamed_167
Caption: Multimedia component 4
Genes (20): ACSM5, ANGPTL3, BCL11A, CMPK1, COG7, CREB3L1, CSPP1, GUF1, INHBE, KANK3, MBOAT7, MUL1, NETO2, PLEKHA5, PYHIN1, SLC47A1, SPATS2, SPC25, ZFAND3, ZNF493

Column: mmc4.xlsx-xCell_signatures_txt-Unnamed_168
Caption: Multimedia component 4
Genes (17): CARS2, CDHR1, DIPK2B, ETAA1, HIVEP3, MED25, PDPR, PGCKA1, PKNOX2, RUNDC3B, SLCO1B3, SPATA6, TIMM50, TM6SF1, UBA5, ZFTA, ZNF549

Column: mmc4.xlsx-xCell_signatures_txt-Unnamed_169
Caption: Multimedia component 4
Genes (16): ATP6V0E2, DOK3, EGLN1, FXYD7, GATAD2A, GEMIN7, GIMAP6, HJURP, IKZF4, NEUROG2, SLC25A28, SLC35C1, TBC1D16, TMEM176B, XPNPEP3, YIPF2

Column: mmc4.xlsx-xCell_signatures_txt-Unnamed_170
Caption: Multimedia component 4
Genes (16): ACBD3, ADPGK, CADM4, CCNP, CUEDC2, DNAH3, GSDMD, IL20RA, MMP25, MRPL20, NUCKS1, PANK2, SLC30A10, SNX10, XAF1, ZNF428

Column: mmc4.xlsx-xCell_signatures_txt-Unnamed_171
Caption: Multimedia component 4
Genes (15): A1CF, ACD, BNC2, DDA1, FBXO11, FHIP2B, IL17RB, IL26, MAGT1, MMRN2, MPIG6B, RAB40A, RETREG1, SMU1, TTC23

Column: mmc4.xlsx-xCell_signatures_txt-Unnamed_172
Caption: Multimedia component 4
Genes (14): CEACAM21, DCLRE1B, DOT1L, FAM124B, FAM76A, IMP3, LRRN3, PVRIG, RAB20, SAMD9, SERPINA10, SPG11, TEX12, TSEN34

Column: mmc4.xlsx-xCell_signatures_txt-Unnamed_173
Caption: Multimedia component 4
Genes (15): ATXN7L1, C11orf16, EDC3, FTO, HSD17B11, LILRA5, LIN7C, LRRC49, MRPS11, MTDH, OGDHL, RPP25, TASL, ZFTA, ZNF668

Column: mmc4.xlsx-xCell_signatures_txt-Unnamed_174
Caption: Multimedia component 4
Genes (14): ANKRD34C, ATP8B4, CDV3, CYP4F11, DHX57, HAO2, HERC6, MEPE, MYCT1, SLC38A10, SUSD4, TMEM41B, TSLIG2, YIPF2

Column: mmc4.xlsx-xCell_signatures_txt-Unnamed_175
Caption: Multimedia component 4
Genes (13): CDKN2AIP, CISD1, FTO, GREM2, MOCOS, PIPOX, SIX5, SLC17A6, SLC25A32, SLC38A10, SPAG16, URM1, ZNF426

Column: mmc4.xlsx-xCell_signatures_txt-Unnamed_176
Caption: Multimedia component 4
Genes (13): ALDH8A1, AMBRA1, BEX1, CASS4, FRMD8, HAO1, PALB2, PODNL1, R3HCC1, SPAG16, UBXN2B, VANGL1, WIPI1

Column: mmc4.xlsx-xCell_signatures_txt-Unnamed_177
Caption: Multimedia component 4
Genes (12): CD177, CYP4F12, FTSJ3, HDAC11, HIPK1, MIA3, OSGEP, PRMT8, RETREG1, SLC61A1, TBC1D17, TMEM140

Column: mmc4.xlsx-xCell_signatures_txt-Unnamed_178
Caption: Multimedia component 4
Genes (13): ACSM5, CCDC102B, COLEC11, DNAJC12, INTS8, MCOLN3, MTDH, MYOZ1, RNF208, TCEAL4, TOR1AIP2, YTHDF3, ZNF668

Column: mmc4.xlsx-xCell_signatures_txt-Unnamed_179
Caption: Multimedia component 4
Genes (12): ACTR8, ADM2, ANKS1B, DDX60, GRTP1, HPSE2, KBTBD4, LILRA5, METTL8, SAMD14, SLC35E1, SLC38A4

Column: mmc4.xlsx-xCell_signatures_txt-Unnamed_180
Caption: Multimedia component 4
Genes (11): AGMAT, C10orf88, CCR2, DOCK10, EXOC2, NEUROD6, PLXDC1, SENP5, SFXN1, SLC47A1, SVEP1

Column: mmc4.xlsx-xCell_signatures_txt-Unnamed_181
Caption: Multimedia component 4
Genes (11): ATF7IP2, BIN3, ELSPBP1, MYO19, NCR3, NETO2, PCID2, TMEM176A, TTYH1, UBXN6, ZDHHC24

Column: mmc4.xlsx-xCell_signatures_txt-Unnamed_182
Caption: Multimedia component 4
Genes (11): COL18A1, CYSLTR2, DYNLRB1, KANK3, NPVF, RUFY1, SLC12A5, SLC30A10, TIPRL, TM2D1, ZC3H15

Column: mmc4.xlsx-xCell_signatures_txt-Unnamed_183
Caption: Multimedia component 4
Genes (11): APOM, CFHR5, FBRS, INTS5, KLHL1, SEMA6A, STIMATE, TIPRL, TM2D1, TSSK1B, UNC45A

Column: mmc4.xlsx-xCell_signatures_txt-Unnamed_184
Caption: Multimedia component 4
Genes (10): AVPI1, CCR2, COG7, GBA3, IL17RC, INHBE, KRTAP1-1, MRPS15, NDRG4, NKRF

Column: mmc4.xlsx-xCell_signatures_txt-Unnamed_185
Caption: Multimedia component 4
Genes (9): BCAN, MIA2, PBLD, PCNP, REEP1, TBC1D16, TEX261, TM2D1, TRIM48

Column: mmc4.xlsx-xCell_signatures_txt-Unnamed_186
Caption: Multimedia component 4
Genes (9): ABCG5, ACTR8, ADM2, FAM184A, HSPB6, LRRC15, RTP4, SEC14L4, THAP11

Column: mmc4.xlsx-xCell_signatures_txt-Unnamed_187
Caption: Multimedia component 4
Genes (7): ALDH8A1, IFIH1, PRRC1, SLC38A10, TRPM3, ZDHHC6, ZNF385D

Column: mmc4.xlsx-xCell_signatures_txt-Unnamed_188
Caption: Multimedia component 4
Genes (8): MAP9, MRPL11, MYL6B, POPDC3, PRRC1, TRPM8, ZKSCAN3, ZNF358

Column: mmc4.xlsx-xCell_signatures_txt-Unnamed_189
Caption: Multimedia component 4
Genes (7): ACD, CEP76, ECHDC3, MYL6B, RAB17, SLCO5A1, ZNF358

Column: mmc4.xlsx-xCell_signatures_txt-Unnamed_190
Caption: Multimedia component 4
Genes (8): GNPTAB, GPR63, MRPL44, SIX5, SLC5A12, SPACA1, UGT2A3, YTHDF3

Column: mmc4.xlsx-xCell_signatures_txt-Unnamed_191
Caption: Multimedia component 4
Genes (7): AGMAT, APOL6, CCDC70, DPY19L4, MRPS34, NPHP4, STMN4

Column: mmc4.xlsx-xCell_signatures_txt-Unnamed_192
Caption: Multimedia component 4
Genes (7): BRIP1, C6orf120, DDX50, HOPX, INHBE, PPIL6, TMPRSS5

Column: mmc4.xlsx-xCell_signatures_txt-Unnamed_193
Caption: Multimedia component 4
Genes (7): APOLD1, DPY19L4, GTF2H5, MYLK3, RUNDC3B, SPAG16, TRIM9

Column: mmc4.xlsx-xCell_signatures_txt-Unnamed_194
Caption: Multimedia component 4
Genes (5): ARHGAP24, ATXN3L, CBLL1, CTRB2, IQCK
